Paper: PMC9570321
Gene lists read by software from the paper's tables and supplementary files (Rummagene). Names were converted to human gene symbols, whatever the organism studied; row order is not kept.

Column: ijms-23-11236.nxml--Gene
Caption: stored for molecular analysis. WES analysis showed four candidate genes as potential therapeutic targets (**Table 1**)  Candidate actionable genesOTOSMAP3K5CUL4AZNF423LRP1BEPHB1GCCALCRPSMC2STK4
Genes (10): STK4 EPHB1 ZNF423 MAP3K5 CALCR OTOS GC PSMC2 LRP1B CUL4A
